Paper: PMC8393314
Source: Rummagene, which extracts columns of genes from supplementary tables. Genes are given as human symbols even where the study used another organism, and not in the table's order.

Column: cells-10-02136.nxml--Gene
Caption: and negatively with melanoma progression, regulating malignant-associated adhesive, migratory, growth, survival and metastatic activities. **Table 1**  The role of glycosyltransferases in melanomaST3GAL1ST3GAL3ST3GAL5ST3GAL6ST6GAL1ST6GALNAC2FUT4FUT8MGAT5GCNT3MGAT3GCNT2
Genes (12): ST6GALNAC2 ST3GAL3 ST3GAL5 MGAT5 ST6GAL1 FUT8 FUT4 GCNT3 ST3GAL6 ST3GAL1 MGAT3 GCNT2
